Paper: PMC10994560
Source: Rummagene, which extracts columns of genes from supplementary tables. Genes are given as human symbols even where the study used another organism, and not in the table's order.

Column: ppat.1012100.s011.xlsx-Fig_4A-Fig_4A_Gene_expression_over_time
Genes (6): IL6, IFNB1, ISG15, IFIT2, RSAD2, CXCL8
